Paper: PMC8800053
Source: Rummagene, which extracts columns of genes from supplementary tables. Genes are given as human symbols even where the study used another organism, and not in the table's order.

Column: mmc1.xlsx-Table_S1-Unnamed_2
Genes (177): CORO1A ACAA2 AGPS SNRPG ATP5MF TCF4 SNRNP70 VDAC3 VGF DIAPH1 PFKL UMPS AP3B1 CD63 ASNS H2AC14 RAE1 VASP PDCD10 GGH RPL31 NDUFS3 SRSF3 STXBP1 TOP2B PRMT1 RFTN1 SEPTIN9 CDH2 UQCRC1 RRM2 PLAA DDAH1 DHPS LRPPRC LMNB2 U2AF1 SART3 MT-CO2 MAP1B RPS5 SRSF6 BSG CRIP2 PPT1 NOMO3 ME1 HLA-A PAFAH1B1 TFRC THRAP3 HPCAL1 COX4I1 ATP5PD SEPTIN6 KIF5C STOML2 HMGN1 SLC25A3 DBH AKR1C1 LONP1 SRSF1 SMC4 ISYNA1 ADAM22 CRMP1 TMT1A LMNA LAMP2 YTHDF2 PSAT1 PHB2 TUBB3 U2AF2 LASP1 CRABP1 AFDN SRP68 WDR18 PLD3 PHB1 TIMM44 SRC LYPLA2 VDAC1 RPS12 LAMP1 SRSF9 SRSF2 RPS19 CDC5L RPSA SRRM1 COX5A VDAC2 AKAP12 DPYSL5 PLCXD3 ITGB1 NCSTN EGFR BCLAF1 ABCD3 RPL7 RPL6 H2BC13 DPYSL4 CSRP1 LUC7L2 NOLC1 RPL12 HSPA4L LSAMP SNU13 KIF21A H1-5 LGALS3BP KPNA2 GFPT1 GSTM2 SSR4 RBM3 GLS ALDH1B1 NUP93 H1-0 PFKP TES RRM1 GNS CARS1 TAF15 TPM1 SCFD1 SRP72 SCARB2 RPS2 CTSD TTYH3 SPCS2 PRPS2 DYNC1H1 RPS15 NGB PYCR1 EIF4G2 LMNB1 ATP1B3 GHITM HEATR1 FIS1 HDGFL2 ACTR1A TUBB2B HM13 NUCKS1 DPYSL3 ERH PC RPL30 RPLP2 MRTO4 NUP210 TUBB4B RPS24 PLEC UQCRC2 MRPL46 SRSF7 RPS28 HMGN2 VIM RDX KCTD12 RBMX ABCB1

Column: mmc1.xlsx-Table_S2-Unnamed_49
Genes (1590): GTF3C4 RPSA BSG DHX15 YWHAZ ERLIN2 RPN2 LDHB SF3A2 HNRNPC CIRBP FLNA NUDT1 NUCKS1 FASN USP39 NOP58 PON2 HCFC1 NDUFA9 PTPN1 YWHAQ PRDX2 LRPAP1 PABPC4 OXSR1 SLC1A5 PMPCB DUT ABCF1 FABP5 STT3A PGAM5 SART1 PYM1 IMPA1 MAGED2 RPA3 STAT1 ZYX ECHS1 DDX21 TIMM44 TLN1 COX4I1 TSN PDCD6IP SURF4 NOP2 HNRNPA2B1 DNAJA2 GRSF1 TUBB4A SPTBN2 GHITM NOLC1 CYB5A RAB21 AARS1 RRP12 MRC2 NCBP1 RPL12 ATP5MF HNRNPH3 CBX1 PSIP1 GFPT1 MSI2 SYNE1 TRMT6 SCAMP3 VAPB RFC2 UPF1 ALDH1B1 API5 RPS24 CLINT1 CCT2 HSP90B1 PTBP1 ARPC3 COPS7B SNX2 ADH5 WNK2 CNTN1 MYH10 SUPT16H FARSA HNRNPK PARK7 UBA2 CCAR2 COPS4 HYOU1 PDHX TOMM40 IMPDH2 SLC25A6 ARPC4 LRRC47 PFAS ISOC2 PRMT1 CACYBP MYG1 PFN1 TFG XRCC6 POGLUT1 PLAA ETFA ACADM LDAH TMED5 RPL18 DDAH2 ESYT1 MTCL3 SDHB RPS19 CAT RBM8A AHNAK MCM4 HSD17B10 FKBP7 KCTD15 H1-4 UFL1 CLTC SLC16A1 CDH2 BLMH LMAN1 EIF4A1 HNRNPD YWHAH EIF4E G3BP2 CRACD AKT1 DNAJC7 PDAP1 PDXK CTNNA1 SCCPDH DDB1 RAD23B PGLS HP1BP3 NAP1L1 RSU1 DDX39B GGH MESD EEF1G RPL23A GSDME DERL1 RBMS3 QPRT RNF40 NUDCD1 ATP5F1C UBE2K PC TMED4 RPL5 GDI1 PNPT1 MYL6 EIF2A PSMD5 RNMT PURA ACBD3 KCTD12 ERGIC1 NT5C2 PYCR2 ISYNA1 PDS5B HSPA14 UGP2 EIF3L APOO CELF1 PARP1 HSP90AB1 TPM4 DTYMK ME2 LASP1 PDS5A EPS15L1 OPA1 NUDT5 CMPK1 RAB10 PSMB2 CTTN IDH1 ATP6V0D1 NIT2 PHF6 RAN YTHDF3 MAPK3 DEK MRPS28 VGF IGF2BP3 CPSF3 PPA1 MAP4K4 STOML2 XRCC5 NPLOC4 AP1B1 PSPC1 RACK1 IMMT PGK1 IDH2 CAPZA1 UBE2O PCBP1 TBCD EIF4A3 TRA2B DDX46 ZC3H14 CYRIB RAB11B BLVRA COPA PAFAH1B1 PMPCA TIA1 HMGB1 SRSF6 NUP88 DYNC1I2 CARS1 PTPN11 SPTAN1 MTDH SF3A1 DECR1 SREK1 UQCRC2 RPL23 PFKL PCMT1 OCIAD1 CCT6A CNDP2 AP2A1 NT5DC1 RAB6A EEF1B2 ATP1A1 CCT5 ATP6V1C1 PSMC2 NUDCD3 DLAT PA2G4 MIF TERF2IP HDGFL3 RBP1 PSMA6 ITPA CDK6 NAA10 TUBA1A MOGS EBP LETM1 RAB2A SEC11A PPP1R8 APEH DNM1L PDCD5 RPS15 NXN UBQLN2 GMPR2 RANBP2 VPS29 WDR1 EIF3H SRPRA MAPRE1 SH3BGRL ZFR TNPO3 MYO1B EIF5 HTRA2 DYNC1H1 STRAP TMEM205 GBA1 RUFY1 NDUFS2 NUP210 AKR1B1 ARL1 SNW1 PRKCSH TOR1A MAP4 KDELR2 GFUS KIF5B HNRNPDL HNRNPUL2 SRSF1 EIF3B MYEF2 RTCB ERO1A XPO1 IPO9 S100A7 AHCY HIBCH FLNC PRPS2 HMGN1 UBE2V1 BIN1 LAMB1 RAB3A CLPTM1L HTATSF1 ECH1 ARPC2 PSME1 SSB WASL GORASP2 RFTN1 GLS HUWE1 MYDGF QTRT1 NACA EEF1A2 PLOD3 TPI1 BCLAF1 FSCN1 SNRNP200 HMGB2 POLDIP2 PGRMC2 ACOT7 BZW1 EMG1 ACLY ABCB1 LYPLA1 CNRIP1 GLOD4 PDLIM5 OLA1 ATP6V0A1 LRPPRC CFL2 TBCA BAX CYC1 MCM6 PRDX1 WDR5 LRRFIP1 SERPINH1 CLIC4 ZC3HAV1L RAB35 ELAVL1 TXN GSS PYGB SDF2L1 PSMD1 LSM6 NELFB NCBP2 TPR HNRNPL METAP2 CSDE1 LRRC59 NSFL1C SMU1 NME4 RPL31 PPA2 RAB1B CZIB RPS12 MRTO4 NPM1 KIF5C CALD1 TP53BP1 NASP PRMT5 MRPL46 HIBADH NCAPD2 NME2 GNAQ SCRIB EIF3D NUP93 THRAP3 SEC22B SEC23IP ATP6V1A CYGB HNRNPF MARCKS ALDH9A1 P4HB DNAJC8 DDX5 IDE TCERG1 CSRP1 PHGDH KHDRBS1 MT-CO2 MINPP1 NGB MCCC2 U2AF2 POLR2C CTNND1 SSBP1 NEMF DRG1 TYMS EIF3A MAPK1 HDAC2 NDUFS1 DCX CYFIP1 PSMA3 LIMCH1 NME1 ACAA2 MRPL53 TAGLN2 CDK5 NAE1 TUBB4B COPG2 MTHFD1 TFRC PLD3 FXR1 HNRNPH2 CAPNS1 JUP THOC2 RALY HNRNPA0 ACTB CHID1 TNPO2 RPA1 SDHA ADD3 GAP43 SNRPD2 GATAD2B TMEM14C EDC4 AP2B1 PDXP DAZAP1 PPM1B DYNLT1 LARS1 BROX IWS1 CD2BP2 CPT2 RPL3 EEA1 ITGB1 PHPT1 SRM HNRNPR ITGA2 THUMPD1 RPS3A LAMP1 SND1 CNPY2 TES ADD1 ATP5F1D ATP2A2 TXNDC5 THUMPD3 PFN2 UGGT1 KDM1A PEPD SLIRP APEX1 SOD1 SUB1 PIR EIF3K YBX1 DDX19B BPNT1 CHTOP BAG6 DNAJC9 PPP1R12A SCPEP1 JAGN1 NSF NUP205 PSMC4 EIF2B2 EXOC1 ATXN10 PRKAG1 XPNPEP1 RUVBL2 USO1 HADHB ANXA5 H1-2 CFL1 DDX17 PPP5C ACAT1 PSMA5 SMC3 ARCN1 EIF4A2 LAP3 ILF3 UBXN1 SORD NDUFAF4 SLC4A1AP RDX STMN1 NAA50 CARM1 DFFA MTPN HDLBP HSPB1 GANAB DAD1 UMPS TXNDC17 PIN4 TPM3 BDH2 PSMD11 APPL1 HSD17B11 PTMA NAMPT FUS CAPN2 XPOT LYPLA2 HEATR1 CKS1B HDGFL2 TBCB SSRP1 EMC2 PTGES3 EGFR SKIC8 SLC25A1 SOD2 CNN3 PFKP PPP1R14B EXOSC6 NAA15 SF3A3 NIPSNAP1 GGCT GMPS UNC13D DHPS CORO1B TCP1 VDAC3 RPS15A RRM1 CALU SLC25A11 ARHGAP1 PSMD2 ALDOA PSMB4 LGALS3BP IRGQ HNRNPH1 TPD52 CPSF2 SRP19 ELP1 TMPO ACADVL FBL EEF1D CCT4 KARS1 SLC4A7 COPB2 CRABP1 ATXN2L BBS9 DDAH1 MAT2A DNAJA1 UBE2M TFAM COPZ1 NEDD8 TMOD1 TAF15 CCAR1 CYB5B PRPF38A RBM25 ESD HSPA4L EIF2S2 GNB1 EPB41 SCARB2 COPS5 ENO1 DDC ZC3HC1 P3H1 ABCE1 ATP6V1E1 RPS7 H4C1 DPYSL4 ACTN1 PTGES2 RALA ACIN1 RBM39 HK2 YLPM1 TKT USP7 TP53I3 ARF5 GLB1 RPS18 CD276 ARF4 AK3 PLCB3 GFM1 PCBD1 CANX HAGH CAP1 TPP2 ERP29 DLD SRRT PSMD12 HADH KLC1 SPAG9 DIS3 TCF4 SEL1L FAHD1 SCFD1 MPDU1 SERPINB6 CCT3 PPP2CA SF3B4 GNAI3 ILF2 HPRT1 PTP4A2 KPNB1 GSTM3 PRPSAP2 RTL1 SARNP UBA1 RCC1 WASHC4 TPM1 STXBP1 ADPRS KTN1 POGLUT3 SIGMAR1 SLC3A2 RAB1A NCKAP1 SH3GL1 POLR2H PSPH CLIP2 RPL15 KIF21A DBNL UBA5 GSTP1 UGDH HMGN2 ATP5PD PSMB3 NT5C HNRNPUL1 XPO7 DBN1 STAM ADRM1 ALYREF SRSF7 MMS19 NXF1 RAB7A GFM2 PGM1 RPS25 LAMP2 GOT2 GSTK1 SCAF4 RRP9 MDH2 ADSS2 DCXR UBA3 MAP2K2 FTH1 USP9X DTD1 PGM2 SKP1 HEXA CSTF3 SMARCD1 GSR HSP90AA1 GPHN HSPE1 RDH11 IFT25 ARHGDIA PHB2 PPID HSPA4 MDH1 MTHFD1L CNOT1 U2AF1 CERS2 MCM5 SUGT1 CHCHD3 RHOA PSME3 MPST PSMD13 VIM UROD CCDC124 PTMS SEC63 RPL13 TACO1 GNS MTREX CLPTM1 HACD3 CUL1 RABGGTB GSTM2 UCHL1 MARCKSL1 MTCH2 CSE1L HSD17B12 SAFB RAD21 LANCL1 SAR1A STRA6 TCOF1 CTNNBL1 VCP ACTR1A SEPHS1 CPNE3 DDOST STAT3 CAPZB AASDHPPT DIAPH1 CTNNB1 SEPTIN9 TSNAX FAF1 RPS3 PIN1 PSMD8 FLAD1 ASNS SART3 NNT SRC TALDO1 VAPA MYBBP1A RBM14 PRAF2 CSTF2 OGDH PSMC3 PSMA1 SAE1 SSR4 ACAA1 BYSL PPM1G PDCD10 INTS3 MCTS1 ZMPSTE24 CASP3 PHB1 GAA RCC2 FDPS BKGD IDH3A MSH6 DENR VCL ADGRL2 EIF3E SLC39A7 GUK1 PPP2R1A DAP3 PYCR1 IPO4 SMC2 MTA2 GLRX3 SLC25A3 NELFCD FAF2 ADSL EPPK1 DRAP1 YKT6 VPS26B SPCS2 CBR1 PRKAR2A AKR1A1 NPEPPS PPIB ANXA7 SLC25A10 PSME2 ANXA6 CFAP20 DNM2 CCT8 IPO7 PRKDC ADAR CACNA2D1 YWHAE HADHA RBX1 GDAP1 RER1 CCDC47 PICALM RNF20 SLC25A5 BCAT1 SDF4 PDE12 FKBP4 HSPH1 ACAT2 FEN1 SYNPO2 HSPD1 ATP5MK IVD PGD ATP5PB AIMP1 SUCLG1 EIF4B CHGB SF3B1 YWHAB PPP4R3A SEC31A COPS2 TTYH3 TLN2 ASPH ATAD3A SYNE2 SEC24C AP2M1 NUTF2 SRP54 CDC73 ENO2 PSMD7 ECPAS KDELR1 KPNA4 SNRPA OTUB1 GALE QDPR EMC1 SUPT5H ABRAXAS2 CDK1 RSL1D1 AFDN SPR DPYSL2 PPP1CA PPIH DSTN CYCS CTSB PSMB1 RPL6 GPD2 TIAL1 LYN TOR1AIP1 RPLP2 NSMCE3 MCM7 TCEAL5 DNPEP PGAM1 PSMD4 TXNL1 EPRS1 UBAP2L PTPA SYNCRIP GSTO1 CUL5 PCNP PAFAH1B3 SRPRB NT5DC2 PAFAH1B2 UBE2V2 FKBP3 KHSRP ETF1 EPDR1 EIF4G2 HM13 DPYSL3 RECQL AGFG1 TBCE MATR3 CSTB RPL11 RO60 SGTA MDC1 GET3 NANS ANP32B PSMC5 CORO1C GNPDA1 ACTR2 PUS7 SHMT2 ACO2 CHAMP1 SYF2 TAGLN3 FH PTK7 GCSH NDUFS3 USP14 H1-5 LARP7 GNAI2 DOCK7 SRSF3 HDGF ELOC FHL1 MTAP WDHD1 RAP1GDS1 SCRN1 ATP6V1B2 NUCLEOLIN SF3B2 FLNB TUFM RTCA KYAT3 SLK IPO5 DNMT1 HSPA8 EFTUD2 IST1 NCSTN BABAM1 TSFM DDX23 SRP9 EIF2S1 LSAMP ANP32A FSD1 SNRPD3 EIF2B1 WBP2 SCAMP1 SF3B3 ECI1 SRSF2 DCTN1 GNAO1 VAT1 CIAPIN1 USP5 FIS1 PPP2R5C CLIC1 CDC42 TMED10 ALDOC BTF3 HSPA5 EIF3I STAG2 RTN3 NUP85 VPS4B SUPT6H AQR HAT1 GDI2 SH3BGRL3 SNRPA1 TMT1A LONP1 DCPS SUMO1 PAK4 RBM12 CRK CLASP2 HARS1 PSMD14 TUBB2B CHORDC1 CEP170 DCTN2 PDHB SFXN1 ATP1B1 CAD TARDBP PSMD6 PRXL2A ABCD3 TOP2B TM9SF3 RPL9 RPS28 EIF3G FTO FUBP3 HGS PRPSAP1 LIMA1 ATP6V1H TGOLN2 MRE11 MGST3 WBP11 RBM3 NCAM1 FERMT2 WDR18 MAP1B NIF3L1 LARP1 FAM3C SNU13 PLPBP PCYT2 SNRNP40 ATP5MG DBH SEPTIN7 PKM FANCI ITGA1 LSM8 CYB5R3 AP2A2 TARS1 NCAPG COPE PLEC CBX5 GAPDH RPS10 RPN1 ALCAM PREP PNP DNPH1 LGALS1 CCT7 UNC45A UBE2L3 IKBIP NAP1L4 LSM2 DLST CPSF7 PSMB7 NUP160 PRPF40A MAT2B PEBP1 ZW10 RPL10A PSMA2 DNAJB11 TRAP1 GNAS PCYOX1 NONO EIF4G1 VPS35 RANBP3 ADAM22 RB1 DPP3 RTN4 PRDX4 SNX1 SRP14 HK1 SEC61B GOT1 ATP5PO CYP51A1 AKAP12 ARPC1B ANXA11 DARS1 ATL3 COX5A SPTBN1 ATIC CPNE1 KIF1A AKR7A2 GSPT1 MCM2 CDK9 CAPZA2 SEC24D CAND1 AIMP2 GTF2F1 GTF2F2 COPB1 EIF3F AP1G1 TMEM97 SWAP70 U2SURP TPT1 VPS26A NUP214 RPL19 NUDT21 WDR12 PAICS FLOT1 SNRNP70 CORO1A RAB8A RUVBL1 ARL6IP1 REEP6 RCN1 ABAT SEC61A1 ADK DYNC1LI2 PDIA4 XRN2 LMNA CKAP5 TWF2 ELMOD2 TUBB PSMB6 EXOSC2 DDX39A RPL30 PRRC2C GNL1 RAB5A ALDH2 NIBAN2 PPIL1 PRCP PRPF8 ACTL6A TMED9 ERP44 SUMO2 VBP1 RPS14 RAB14 AK1 RAVER1 CDKN2AIP PPT1 POR UBE2I ROCK2 HDHD5 CLPB VDAC1 TPD52L2 IARS1 CARHSP1 EIF5B DHRS7 DYNC1LI1 CBS TWF1 FXR2 CTSC PDIA6 SFPQ AP3D1 CBX3 UBA6 LMNB1 TMX2 MT-ND4 SRP72 YWHAG PUF60 NARS1 CTSD M6PR CLNS1A EIF3M PLCXD3 HNRNPM ERH THY1 PDCD6 GTF2I CLASP1 BCAP31 RANBP1 LUC7L2 NES PDIA3 RPL7 CRKL PRDX5 ZC3H4 BUB3 MACF1 DDX19A WDR82 ACTN4 HMGB3 PLS3 PLIN3 GLUL NUP107 PCNA MANF FUBP1 HNRNPAB IAH1 CKMT1A PPM1F GPI COPG1 SRSF4 FLII RBBP4 CAPN1 CALR NMT1 PPAT PCBP2 GIT1 IQGAP1 HIGD1A CPSF6 WARS1 FNTA PPIA GMFB YTHDF2 CRYZ LSS LTA4H NRCAM PABPN1 HNRNPLL PSMC1 COPS3 MKI67 SNRPB2 RPA2 CS SEC23A PIGS ME1 SEPTIN6 SF1 NHLRC2 SEPTIN11 RARS1 UCHL5 PPP2R5E CLCC1 EIF6 TOP1 CPT1A GPS1 PSMA4 RPS20 SCP2 SMARCC1 RPS21 SYMPK ACTR1B DDX20 AGPS PPP1CB OAT LMAN2 SMARCC2 MSH2 C1QBP PFKM GCN1 PTRH2 AP1M1 PSMB5 SRSF9 RNPEP RPS17 PAK2 ACTR3 GLG1 NUDC CUL2 UBLCP1 ATP13A1 ATP1B3 SMC1A ATP5F1A FDXR VASP PRPF19 GRHPR RTN1 ANXA4 ACP1 CMBL EZR SNRPF NUMA1 EIF5A LDHA RPS2 PRDX3 RPS5 PDCD4 MAP2 BTF3L4 AHSA1 G6PD NSUN2 HLA-A PGM3 EIF4H PRDX6 PSMD3 DPYSL5 PITPNB ACOX1 HNRNPA3 ENAH RRM2 HPCAL1 DDX1 ISOC1 TRAPPC6B ALDH7A1 LUC7L3 HNRNPU APRT HMBS FKBP1A CD63 ASAH1 C7 CHGA GALM NUP50 HINT1 SMARCA4 CDC5L METAP1 OXCT1 UBR4 NAXE FAM114A2 HMGA1 TMX1 CTBP1 DDX18 SNX27 HSPA9 IRF2BP2 CUL4B ARL3 DDX42 CWC15 CSRP2 PPP2R2A SRRM2 HINT2 MLEC ATL2 RBBP7 SRRM1 VARS1 SRP68 EML4 RAE1 VDAC2 CKB BZW2 PSMC6 GLO1 CDC37 UQCRC1 ABHD10 SERBP1 UFD1 TIPRL NHERF1 SLC25A13 EXOC4 THOP1 LPCAT2 PAPSS1 NDUFS8 APMAP OTUD6B TUBB3 ATP5F1B IARS2 NUP133 SMC4 KPNA2 MCM3 EEF2 CHD4 RPL28 NDUFS4 DDX6 SEC23B H1-10 EWSR1 PPP1R7 DHX9 EMD UBQLN1 TXNRD1 AIFM1 RAB5C ALDH18A1 ALDH16A1 RRBP1 LANCL2 RAD50 LMNB2 G3BP1 TRIM28 AK2 LSM5 PSAT1 REEP5 HSD17B4 RNH1 CRIP2 CTBP2 XPO5 SNRPD1 PLCG1 H1-0 COL6A1 STIP1 CTPS1 CAPRIN1 PHYHIPL KIF2A MTX2 TMED2 CTNNA2 EXOC8 ATAD1 CRMP1 PDHA1 GART FKBP10 TOMM70 RAB5B GRB2 CKAP4 TNPO1 POLR2A NELFA TCEA1 TSLIG3B CORO7 ANP32E PPME1 YARS1 MYH9
